Source: Rummagene, which extracts columns of genes from supplementary tables. Genes are given as human symbols even where the study used another organism, and not in the table's order.

Genes (5): CYP3A5, CYP2B6, CYP2C19, CYP2D6, CYP2C9
Column: CPT-119-74.nxml-Table_1-Gene

Paper: PMC12746511
